Paper: PMC6010319
Gene lists read by software from the paper's tables and supplementary files (Rummagene). Names were converted to human gene symbols, whatever the organism studied; row order is not kept.

Column: aap7309_tableS1.xlsx-TET1_low_tumors-Gene_Symbol
Caption: http://advances.sciencemag.org/cgi/content/full/4/6/eaap7309/DC1
Genes (107): RYR1, ITGA9, RBPMS, RORA, STXBP6, FHIP2B, ZNF423, PRPF6, ITGA8, PRKCE, PTPN23, DAG1, SFSWAP, ILRUN, DRICH1, MAP2K1, XKR6, LIPA, CRPPA, MGAT5, KSR1, RGL1, EP400, FOXN3, PRDM11, REV3L, SULF2, DKK2, EBF3, TMEM132C, LMLN, ATM, WDR90, MED15, RGS9, PTPRN2, FGF1, DCN, MEI4, AGAP1, SLCO3A1, MARCHF10, SPAG11A, TRANK1, TSPAN9, MFGE8, TMTC1, ANKS1B, ARHGAP39, GRIK4, BABAM2, ATP10A, KRT77, SMAD3, SP4, HOMER1, NBPF8, NFATC4, EDNRB, ASB4, CDH4, SLIT3, ANKRD55, CYP7B1, EPDR1, ANKRD30BL, SLC45A1, TREML2, DNAH14, PLCB1, DLC1, FAM227B, TEAD1, FRMD1, PLCD1, PEAK1, COL4A2, NTN1, ALOX5AP, ALDH1A2, CYTH1, SLC30A8, DIP2C, ATP11A, ABCA13, EYA3, PPP2R3B, PLCE1, HOXD4, ANK1, EBF1, KIF26A, FERMT2, IKZF1, HMCN2, ATF7, AHNAK, KLHL5, F7, ADGRD1, CPEB4, KIAA1217, PIAS1, CORO2B, CACNA1C, KAT6B, MCF2L

Column: aap7309_tableS1.xlsx-TET1_high_tumors-Gene_Symbol
Caption: http://advances.sciencemag.org/cgi/content/full/4/6/eaap7309/DC1
Genes (40): KCNQ3, CSMD1, NEK10, VWC2, CYP24A1, ZNF112, GRIN2B, FHIT, ITGA2, CMYA5, TPD52, DLG2, B4GALNT3, NLGN1, CADM2, SHISA9, TCEA2, MOCOS, CCDC148, DGKI, STPG2, NCAPD2, NKAIN3, ABCA13, RUNDC3B, ADAMTSL3, EXO1, GSDMC, MAGI2, DNAH14, BOP1, PCLO, SLC35F3, SENP6, MACIR, CWH43, LRRTM4, CDH18, AKAP6, CKM
